Paper: PMC10866071
Source: Rummagene, which extracts columns of genes from supplementary tables. Genes are given as human symbols even where the study used another organism, and not in the table's order.

Column: EVA-17-e13657-s012.xlsx-Positive_selected_regions-Gene_symbol
Genes (136): A2ML1 ACSL1 ADPGK ALPL ANK3 ANKMY2 AQP11 ARHGEF1 ATE1 ATG14 BIRC2 C1QL3 C1QL4 CARF CDC123 CDC20 CEMIP2 CEP162 CES5A CIMIP1 COL12A1 CPOX CPSF3 CRB2 CTSL CXorf65 DCTN4 DCXR DGKZ DHRS12 DNAH2 DNAH5 DNAJB5 DPEP1 DPP10 EEF1A1 ERI1 ESCO1 ETFDH FADS1 FAM43A FAN1 FBN1 FEZ2 GAL3ST1 GDAP2 GFM1 GNAQ GRAMD2B GRM2 GULP1 IFT88 INSR ITGB1 IVNS1ABP LSM12 MED1 MED7 MIPOL1 MKS1 MND1 MOB1B MORC3 MPND MSH6 MSI2 MTRF1L MTX1 NBR1 NDST1 NOP58 NPC2 NR1D1 NR2E3 NWD1 NXPE3 PARG PARN PAXBP1 PHGDH PHYH PLAGL1 PNLIPRP1 POFUT3 POGLUT2 PPIG PPIL6 PPP1R21 PPP6R1 PTPRZ1 QKI REL RHBDD1 RNF13 RNF157 RPF1 RPL10A RS1 RWDD3 SAXO6 SF3B2 SLC1A2 SLC22A16 SLC2A5 SLC5A1 SLC67A2 SMCHD1 SMG6 SPAG17 STARD3 STAT5B STXBP5 SVEP1 TCF7L2 THADA TMEM135 TNIP1 TSSK2 TTC7B TTN TUB TULP3 UBALD2 UBAP1 UBE2G1 USP47 VMO1 VWDE WDR64 ZGRF1 ZNF665 ZNF708 ZNF862 ZNF91 ZNFX1 ZNHIT6

Column: EVA-17-e13657-s012.xlsx-Negative_selected_regions-Gene_symbol
Genes (98): ABR ACAP3 ACLY AGTRAP ALX3 ARMC9 BCAR3 C1QL4 C5 CACNA2D3 CAD CAMKMT CD109 CD163 CHRNA7 CHST15 CLEC19A CLEC4A CLNS1A CUBN DNAH7 DOCK3 DOLK EFTUD2 EGF EIF2AK4 EMILIN2 F9 FAM161A FAM184B FBP1 FSAF1 GAL3ST3 GCN1 GDAP2 GEMIN2 GFUS GPCPD1 HBS1L HID1 HOXB6 HS6ST1 HTATSF1 IQCM ITGA4 ITGA9 ITPA KLHL40 KRR1 LCLAT1 LRRCC1 MMEL1 MOXD1 MRC1 NDUFA5 NODAL NUP43 OVOL1 PARL PATL2 PDE8B PGLYRP3 PGPEP1 PHEX PLA2G6 PLG PLIN2 RDX RHO RIOK2 RNASEH2B RNF111 RPP38 SGCD SH3GLB1 SPATS2 STAT5B STK11IP TBX10 TEKT3 THSD4 TIAM1 TK2 TMEM187 TNIP1 TNNI3K TNS3 TRUB2 TUBA3D TUBGCP5 UGCG ULK3 VMO1 VNN1 WDR41 ZDHHC13 ZKSCAN7 ZNF474
